Paper: PMC6245796
Gene lists read by software from the paper's tables and supplementary files (Rummagene). Names were converted to human gene symbols, whatever the organism studied; row order is not kept.

Column: pbio.3000051.s008.docx-0-Gene_Symbol
Caption: Fig 5A and **S3 Table**  Summary of yeast two-hybrid screening results for TRIM59-interacting proteins, classified in functional groups.TRIM59, tripartite motif 59.(DOCX)  Click here for additional data file
Genes (12): SPTSSA, PBX1, CRIPT, PDCD10, QRICH1, TEX30, PALS1, SLC35F2, LARP4B, RNFT1, FDPS, UTP25

Column: pbio.3000051.s009.xlsx-Fig_6D-Fig_6D_qPCR_to_evaluate_the_expression_of_PDCD10_downstream_genes_in_WT_TRIM59_KO_and_PDCD10_KO_MCF7_cells
Caption: 0.05, **P < 0.01, ***P < 0.001. The underlying data can be found in **S1 Data**  Excel files containing the underlying numerical data for Figs 1A, 1B, 1D, 1E, 2B, 2D, 2E, 2F, 2G, 2H, 2I, 2J, 2K, 3B, 3D, 3G, 3I, 4A, 4H, 4I, 4L, 4M, 5D, 6B, 6C, 6D, 6J, 6K, 6M and S1A, S1B, S1C, S1D, S1E, S1F, S1G, S1H, S1I, S1B, and S1B.Data were listed in the indicated separate sheets.(XLSX)  Click here for additional data file
Genes (7): KLF4, NOS3, ADAMTS5, ADAMTS4, ANGPT2, KLF2, S100A4
